Paper: PMC8789945
Gene lists read by software from the paper's tables and supplementary files (Rummagene). Names were converted to human gene symbols, whatever the organism studied; row order is not kept.

Column: v1.xml-Table_1-Target_gene
Genes (5): FASN, ACACA, ACLY, SCD, SREBF1
